Gene lists read by software from the paper's tables and supplementary files (Rummagene). Names were converted to human gene symbols, whatever the organism studied; row order is not kept.

Genes (122): ABLIM2, ADD3, AGPAT3, AHCY, ALPL, ANKRD23, ANKRD65, AP3S2, ASB18, ATF7IP2, BTG3, C10orf53, C11orf87, C17orf100, CCN2, CDK19, CES4A, CFAP43, CHCHD5, CHMP6, CLCN6, CMTR2, CREBL2, CSRNP3, CXCL13, CYP27A1, CYTL1, DCDC2, DEPTOR, DGUOK, DUSP16, ERI1, ESR1, ETV6, FBXL2, FBXO34, FCHSD2, FER, FKBP14, GATD3, GIGYF1, GLRB, GML, GNG3, GPR37, HIF1A, HIPK4, HMBOX1, IL24, INO80D, IRF2, KCND3, KIF12, KPNA6, LANCL1, LYPLA1, MAN1A2, MANEAL, MAP7D1, MAPK4, MEX3C, MRPS17, MTMR2, MYCN, MYL6, MYLK, MYOZ2, NCEH1, NEDD9, NEU1, NHLRC3, ORAI3, PCK1, PDLIM1, PEX11A, PEX3, PSD3, PTEN, PTF1A, RAB1B, RAB5C, RELL2, REXO2, RHOJ, RORA, RPP25, RSU1, RUNX1, SCMH1, SDC4, SERPINC1, SH3BP4, SIX3, SLC12A6, SLC22A8, SLC45A2, SLFNL1, SMAD2, SMAP2, SMPX, SNTG2, SORBS2, STK35, SYNDIG1L, THBS1, TMEM100, TMEM117, TMEM170B, TOR1B, TRIM50, TTC9B, UBE2G1, UBTD2, UQCC4, VMA21, WBP2, XYLT2, ZBTB47, ZFP36L1, ZFP62, ZNF367, ZNF706
Column: pgen.1006623.s025.xlsx-miR-18_Family_Targets-Human_ortholog_of_target_gene
Caption: **S3 Table**  Predicted miR-17~92 target genes with the highest context++ scores based on the most recent TargetScan 7.0 algorithm.(XLSX)  Click here for additional data file

Genes (120): ABHD10, ACADM, ACBD5, ADRB1, ADSS2, APPL1, ARAP2, ARFIP1, ARMC8, ATP2C1, ATXN1, ATXN7L1, BAMBI, BTBD7, C2orf42, CA8, CAST, CCL7, CCM2, CCNL1, CHIC1, CSNK1G1, CXorf65, CYB561D1, DCDC1, DIPK1A, DOCK10, DTHD1, DTNA, EDARADD, ELMOD2, ELOVL5, EPHX4, F3, FAM114A1, FBXO36, FBXO8, FKBP1B, FOSL1, FOXP2, G3BP2, GET3, GPR137C, GPR155, GRSF1, GSC, GSKIP, GULP1, HBP1, HTR4, ID2, IGFBP3, IMPDH1, JAZF1, KBTBD8, KCNA4, KCNJ2, KLF13, KPNA6, LCE4A, LONRF1, LYRM2, MAPRE2, MARCHF2, MB21D2, MEI4, MPPED2, MYCN, NDFIP2, NEUROD1, NFIB, NGRN, OTUD1, PAK6, PALB2, PLA2G10, PMEPA1, PPTC7, PTEN, PVRIG, QKI, RAB18, RAI2, RAP1A, RAP2C, REG1A, REG1B, RHEBL1, RNF11, RNF167, RORA, SACK1D, SCN1B, SGK1, SIN3B, SIVA1, SLC24A3, SLC31A2, SLC52A2, SNX17, SOCS1, SOCS3, ST3GAL5, SYBU, TGIF1, TM4SF4, TMBIM6, TNFRSF12A, TOR1B, TRAK2, TTC31, UBL3, VPS4B, WDR1, WDR20, WDR44, WDR45B, ZBTB18, ZMYND11, ZNF521
Column: pgen.1006623.s025.xlsx-miR-19_Family_Targets-Human_ortholog_of_target_gene
Caption: **S3 Table**  Predicted miR-17~92 target genes with the highest context++ scores based on the most recent TargetScan 7.0 algorithm.(XLSX)  Click here for additional data file

Genes (127): ADRB1, ANKRD42, ANKRD44, ARMC1, ARRDC3, ASPN, ATXN3, B3GALT2, BCAT2, BLOC1S4, BLTP1, BSDC1, BTG2, C9orf78, CALN1, CBLN4, CCDC82, CCNC, CD69, CDCA7L, CEP41, CIC, CNEP1R1, CPEB3, CPEB4, CYP2D6, DCAF6, DKK3, DNAJB9, DNAJC4, DSC2, DUS2, EIF4G2, ELOVL4, ERGIC2, EVI5, EVX2, FAM20C, FBXW7, FMR1, FNIP1, FOXN2, G3BP2, GLRA1, GLYR1, GOLGA4, GPIHBP1, GPR180, GRAMD2B, GSTA5, HAND1, HAND2, HERPUD2, HIPK3, HPS6, IFNA8, ISCA1, ITGAV, JOSD1, KAT2B, KISS1, KLF4, KRT83, LHFPL2, LMBR1L, LURAP1L, MAN2A1, MAN2C1, MAP2K4, MORC3, MPP1, MYO1B, NDP, NDUFA5, NEFM, NFIB, NKX2-3, P3H3, PARP3, PCOLCE2, PKDCC, PLEKHM1, PPP1R1C, PPP1R37, PTAR1, PTGER4, RAB9B, RABGGTB, RAP1B, RBM47, REV3L, RGS17, RGS3, RHPN2, RIC1, RILP, RNF141, RNF38, RNF4, RPL15, RSBN1, SERTAD3, SLC12A5, SLC25A32, SLX4, SNN, SPRYD4, SRPRA, ST6GAL2, TAFA1, TAGAP, TAS1R1, TCF21, TEAD1, TEF, TENT4A, TMEM229A, TOB1, UBE2W, UBE2Z, UGP2, USP28, VSTM5, WASL, WRNIP1, ZFYVE21, ZNF667
Column: pgen.1006623.s025.xlsx-miR-92_Family_Targets-Human_ortholog_of_target_gene
Caption: **S3 Table**  Predicted miR-17~92 target genes with the highest context++ scores based on the most recent TargetScan 7.0 algorithm.(XLSX)  Click here for additional data file

Genes (741): AAK1, ABCB7, ABCC4, ABL2, ACADSB, ACBD5, ACSL1, ACSL4, ADAM9, ADAT2, ADIPOR1, ADNP, AGGF1, AGO1, AGO2, AHCYL1, AHNAK, AKAP13, ALG13, ANKFY1, ANKIB1, ANKRD13C, ANKRD52, ANP32E, AP1G1, AP1S3, AP2M1, AP3B1, APBB2, APP, APPL1, ARHGAP1, ARHGAP35, ARID4B, ARL5B, ARMC1, ARPP19, ARRDC3, ASF1A, ASH1L, ATE1, ATF2, ATG16L1, ATG2B, ATG4A, ATM, ATP10D, ATP1B1, ATP2B1, ATP2C1, ATP5F1B, ATP6V1B2, ATPAF1, ATRX, ATXN1, ATXN1L, ATXN7L1, BABAM2, BACH1, BAZ2A, BBX, BCAT1, BCL11A, BCL2L11, BICD2, BIRC2, BIRC6, BLCAP, BLTP3A, BMP2, BNIP2, BPNT2, BPTF, BRIX1, BRWD1, BRWD3, BTAF1, BTF3L4, BTG1, BTG2, BTG3, BUB1B, BZW1, C2CD3, CAMSAP1, CAMTA1, CAPRIN2, CASP4, CASZ1, CCDC47, CCDC6, CCM2, CCNA2, CCND2, CCNG2, CCNJ, CCNL1, CCNT2, CD109, CD164, CD226, CD274, CD69, CDC123, CDC73, CDCA4, CDCA7, CDK12, CDK16, CEP112, CEP350, CEP57, CEP76, CEP97, CFL2, CHD9, CHIC1, CIC, CLEC16A, CLIP1, CLIP4, CLK4, CLOCK, CLTC, CNEP1R1, CNNM3, CNOT1, CNOT4, CNOT6, COG3, COPG1, COPS2, CPEB3, CPEB4, CREB1, CREBL2, CRIM1, CROT, CRTC2, CRY1, CRY2, CSF2RB, CSNK1D, CSNK1G1, CSTF2T, CTNNB1, CUL2, CUX1, CXXC5, CYLD, CYP2U1, DAAM1, DAZAP2, DCAF12, DCAF6, DCAF8, DCUN1D1, DCUN1D3, DDI2, DDIT4, DDX17, DDX3Y, DDX5, DENND4B, DICER1, DIS3L, DLG1, DLG5, DMXL1, DNAJA2, DNAJB9, DOCK10, DOCK2, DOCK9, DPY30, DPYSL2, DR1, DROSHA, DST, DTX2, DUSP10, DUSP2, DUSP7, E2F3, E2F8, EDEM1, EDEM3, EFR3A, EGLN3, EGR2, EHBP1, EI24, EIF4G2, EIF4G3, ELK4, ELMOD2, ELOA, ELOVL5, ENC1, ENPP5, EP300, EPC1, EPHA4, EPRS1, ERGIC2, ESRRA, ETFA, EVI5L, EXOC5, EZH1, FARP2, FBXL3, FBXL4, FBXL5, FBXO21, FBXO28, FBXO30, FBXO8, FBXW7, FCHO2, FEM1C, FHL3, FJX1, FMNL3, FNBP1, FNDC3A, FNDC3B, FNIP1, FOXJ2, FOXJ3, FOXN2, FOXN3, FRK, FRS2, FRYL, FUBP1, FXR1, FYN, FZD3, FZD6, G3BP2, GAB1, GALT, GAN, GATAD2B, GDAP2, GHITM, GIGYF1, GIT2, GLTP, GMFB, GMPR, GOLGA1, GOLGA3, GOLGB1, GPBP1L1, GPR137B, GRAMD2B, GRHL1, GRSF1, GTF2A1, GUF1, GXYLT1, H3-3B, HBP1, HBS1L, HDAC3, HDLBP, HECTD1, HECW2, HEG1, HERC1, HERPUD1, HIF1A, HINT3, HIPK3, HIVEP1, HIVEP3, HMGCL, HMOX2, HNF1B, HNRNPC, HTT, IDS, IFI44, IFNAR2, IGF2BP1, IGFBP3, IKZF2, IKZF4, IL16, IMMP1L, INHBA, INSIG1, IQGAP2, IREB2, IRF1, IRF2, IRF4, IRF9, ITGB8, ITPR1, ITPRID2, ITSN2, IVNS1ABP, JAK1, JARID2, KBTBD8, KCMF1, KCTD4, KIF5B, KLF10, KLF12, KLF2, KLF3, KLHL11, KLHL15, KLHL2, KLHL20, KLHL28, KLHL29, KLHL9, KMT5B, KPNA2, KPNA6, KRIT1, LAMP1, LAPTM4A, LATS2, LCOR, LDLR, LDLRAP1, LGALS8, LHFPL2, LIF, LIMK1, LIN54, LIN9, LITAF, LONRF1, LONRF3, LRCH1, LTV1, LZIC, MACF1, MANEA, MAP2K3, MAP2K4, MAP3K12, MAP3K14, MAP3K3, MAP3K5, MAP3K9, MAPK1, MAPRE3, MARCHF7, MAX, MBD2, MBD6, MBNL1, MBNL3, MBTD1, MCL1, MCPH1, MDFIC, MDM2, MED17, MED19, MEF2A, MEGF8, METAP1, MEX3C, MID1IP1, MIDN, MINK1, MKNK2, MKRN2, MOB1A, MOB1B, MOB3C, MOSPD2, MREG, MRPL17, MRPL51, MRTFB, MYLIP, MYO10, MYO19, MYO5A, NAA15, NABP1, NAP1L1, NCK2, NCKAP1, NCOA2, NCOA3, NCOR1, NDUFS2, NETO2, NFAT5, NFE2L2, NFIB, NIN, NKIRAS1, NKTR, NLN, NOL12, NPAT, NPEPPS, NPLOC4, NPTN, NR1D2, NR2C2, NR3C1, NSD2, NUFIP2, NUP58, NUP88, NUSAP1, ORMDL3, OSGIN2, OTUD1, PACS1, PAFAH1B1, PANK2, PANK3, PAQR3, PATL1, PATZ1, PAX2, PBX3, PBXIP1, PCGF3, PCM1, PCMTD1, PDCD1LG2, PDS5A, PEDS1, PEX5L, PFKP, PHC3, PHF1, PHF13, PHF19, PHIP, PHKB, PHLDA3, PHTF2, PIGS, PIK3CA, PIK3CB, PIP5K1C, PITPNA, PITPNM2, PKD2, PKIA, PLAG1, PLEKHA1, PLEKHO2, PLIN2, PNISR, POC1B, POGZ, POLH, POLR3G, POU2F1, POU3F1, PPARA, PPCS, PPFIBP2, PPM1A, PPP1R15B, PPP1R7, PPP2R5E, PPP6C, PPP6R1, PPP6R3, PPTC7, PRDM2, PRELID3B, PRKACB, PRKAG2, PRKCI, PRUNE1, PSAP, PSMD1, PTAR1, PTEN, PTGER4, PTPN4, PUS10, PUS7, PXK, QSER1, RAB11FIP1, RAB11FIP2, RAB12, RAB14, RAB18, RAB21, RAB22A, RAB5B, RAB5C, RAB8B, RABGAP1, RANBP6, RAP2A, RAPGEF2, RAPGEF6, RB1, RBBP8, RBM12B, RBSN, RC3H1, RCOR1, REEP3, REL, REST, REV1, REV3L, RFTN1, RGL1, RGMB, RHEBL1, RHOB, RHOC, RHPN2, RNF103, RNF11, RNF111, RNF139, RNF141, RNF19A, RNF38, RNF41, RNF44, RNH1, RORA, RREB1, RRM2, RSBN1, RTF1, RUFY2, RUNX2, RUNX3, S1PR1, SAMD12, SAP30, SAR1A, SAR1B, SASH1, SAV1, SBNO1, SCAF8, SEC23B, SEMA4B, SEMA4C, SEMA7A, SERINC1, SERINC3, SERTAD2, SERTAD3, SESN2, SETD2, SFMBT1, SGMS1, SGPP1, SGTB, SH3PXD2A, SH3TC1, SHANK2, SHOC2, SIN3B, SIVA1, SKIL, SLAIN1, SLAIN2, SLC12A7, SLC25A32, SLC25A36, SLC30A1, SLC30A7, SLC35B4, SLC35E1, SLC35E3, SLC38A9, SLC39A8, SLC39A9, SLC71A1, SLC9A1, SLF1, SLMAP, SLX4, SMAD4, SMAD5, SMARCA2, SMARCC2, SMC4, SMURF1, SMYD5, SNX13, SOCS1, SOCS3, SOCS6, SORL1, SOS1, SOX4, SPART, SPOPL, SPRYD3, SPRYD4, SRPK1, SRPRA, SRR, SRRM2, SRSF6, STAM, STAM2, STARD13, STAT3, STIM1, STK11IP, STK35, STK38, STK4, STN1, STRN3, STT3B, STX17, STXBP5, STYX, SYNCRIP, SYNJ1, TAB2, TAGAP, TAOK3, TAX1BP1, TBC1D20, TBL1XR1, TCF4, TEC, TENT2, TET3, TGFBR2, TGFBRAP1, TGIF1, TIMP1, TM2D1, TM9SF3, TMCC1, TMED8, TMEM127, TMEM168, TMEM209, TMEM25, TMEM64, TNF, TNFAIP3, TNFRSF21, TNIK, TNKS2, TNPO1, TNRC6A, TNRC6B, TOB1, TPCN1, TPR, TRAF3, TRAM2, TRIM23, TRIM33, TRIO, TRIP10, TRMT10C, TRMT5, TRPM3, TSG101, TTC9, TUG1, U2AF2, UBASH3B, UBC, UBE2A, UBE2E3, UBE2W, UBE2Z, UBE3C, UBQLN1, UBR1, UGP2, UHMK1, ULK1, USP13, USP28, USP3, USP31, USP33, USP37, USP8, USP9X, USP9Y, VANGL1, VAPA, VASH2, VEZF1, VGLL4, VLDLR, VPS37A, WAC, WASL, WDR26, WDR44, WIPF2, WNK1, WTAP, WWP2, XIAP, XPNPEP3, XRN1, XRRA1, YY1, ZBTB34, ZBTB38, ZBTB4, ZBTB43, ZBTB7A, ZC3H12C, ZCCHC3, ZDHHC18, ZDHHC5, ZFAND5, ZFP36L1, ZFYVE21, ZFYVE26, ZFYVE9, ZMAT3, ZMYM2, ZMYND11, ZNFX1, ZNRF2, ZRANB1
Column: pgen.1006623.s024.xlsx-Table_S4-S2_Table_Microarray_analysis_of_miR-17_92_target_gene_mRNA_levels_in_WT_TG_and_TKO_B_cells
Caption: Fig 1B and 1C and **S2**  Microarray analysis of miR-17~92 target gene mRNA levels in TKO, WT, and TG B cells.(XLSX)  Click here for additional data file

Genes (778): AAK1, ABCB7, ABCC4, ABL2, ACADSB, ACAP2, ACBD5, ACSL1, ACSL4, ADAM9, ADAT2, ADIPOR1, ADNP, AGFG1, AGGF1, AGO1, AGO2, AHCYL1, AHNAK, AKAP13, ALG13, ANKFY1, ANKIB1, ANKRD13C, ANKRD52, ANP32E, AP1G1, AP1S3, AP2M1, AP3B1, APBB2, APP, APPL1, ARHGAP1, ARHGAP35, ARID4B, ARL5B, ARMC1, ARPP19, ARRDC3, ASF1A, ASH1L, ATE1, ATF2, ATG16L1, ATG2B, ATG4A, ATL3, ATM, ATP10D, ATP1B1, ATP2B1, ATP2C1, ATP5F1B, ATP6V1B2, ATPAF1, ATRX, ATXN1, ATXN1L, ATXN7L1, BABAM2, BACH1, BAZ2A, BBX, BCAT1, BCL11A, BCL2L11, BICD2, BIRC2, BIRC6, BLCAP, BLTP3A, BMP2, BNIP2, BOD1L1, BPNT2, BPTF, BRWD1, BRWD3, BTAF1, BTF3L4, BTG1, BTG2, BTG3, BUB1B, BZW1, C2CD2, C2CD3, CAMSAP1, CAMTA1, CAPRIN2, CASP4, CASZ1, CCDC47, CCDC6, CCM2, CCNA2, CCND2, CCNG2, CCNJ, CCNL1, CCNT2, CD109, CD164, CD226, CD274, CD69, CDC123, CDC73, CDCA4, CDCA7, CEP112, CEP120, CEP350, CEP57, CEP76, CEP97, CFL2, CHD9, CHIC1, CIC, CLEC16A, CLIP1, CLIP4, CLK4, CLOCK, CLTC, CNEP1R1, CNNM3, CNOT1, CNOT4, CNOT6, COG3, COPG1, COPS2, CPEB3, CPEB4, CREB1, CREBL2, CRIM1, CROT, CRTC2, CRY1, CRY2, CSF2RB, CSNK1D, CSNK1G1, CSRNP3, CSTF2T, CTNNB1, CUL2, CUX1, CXXC5, CYLD, CYP2U1, CYRIB, CYTH1, DAAM1, DAZAP2, DCUN1D1, DCUN1D3, DDI2, DDIT4, DDX17, DDX3Y, DDX5, DENND4B, DICER1, DIS3L, DLG1, DLG5, DMXL1, DNAJA2, DNAJB9, DOCK10, DOCK2, DOCK9, DPY30, DPYSL2, DR1, DROSHA, DST, DSTYK, DTX2, DUSP10, DUSP2, DUSP7, E2F3, E2F8, EDEM1, EDEM3, EFR3A, EGLN3, EGR2, EHBP1, EI24, EIF4G2, EIF4G3, ELK4, ELMOD2, ELOA, ELOVL5, ENC1, ENPP5, EP300, EPC1, EPHA4, EPRS1, ERGIC2, ESRRA, ETFA, EVI5L, EXOC5, EZH1, FAM114A2, FAM117A, FAM120A, FAM168A, FARP2, FASTKD5, FBXL3, FBXL4, FBXL5, FBXO21, FBXO28, FBXO30, FBXO48, FBXO8, FBXW7, FCHO2, FEM1C, FHIP2B, FHL3, FILIP1L, FJX1, FMNL3, FNBP1, FNDC3A, FNDC3B, FNIP1, FOXJ2, FOXJ3, FOXN2, FOXN3, FRK, FRS2, FRYL, FUBP1, FXR1, FYN, FZD3, FZD6, G3BP2, GAB1, GALT, GAN, GATAD2B, GDAP2, GHITM, GIGYF1, GIT2, GLTP, GMFB, GMPR, GOLGA1, GOLGA3, GOLGB1, GPBP1L1, GPR137B, GRAMD2B, GRHL1, GRSF1, GTF2A1, GUF1, H3-3B, HBP1, HBS1L, HDAC3, HDLBP, HECTD1, HECW2, HEG1, HERC1, HERPUD1, HIF1A, HINT3, HIPK3, HIVEP1, HIVEP3, HMGCL, HMOX2, HNF1B, HNRNPC, HNRNPF, HNRNPUL1, HS3ST4, HTT, HYCC2, IDS, IFI44, IFNAR2, IGF2BP1, IGFBP3, IKZF2, IKZF4, IL16, IMMP1L, INHBA, INO80D, INSIG1, IP6K1, IQGAP2, IREB2, IRF1, IRF2, IRF4, IRF9, ITGB8, ITPR1, ITPRID2, ITPRIPL2, ITSN2, IVNS1ABP, JAK1, JARID2, KBTBD8, KCMF1, KCTD4, KDM2A, KDM5B, KDM6B, KIF5B, KLF10, KLF12, KLF2, KLF3, KLHL11, KLHL15, KLHL2, KLHL20, KLHL28, KLHL29, KLHL9, KMT5B, KPNA2, KPNA6, KRIT1, LAMP1, LAPTM4A, LARP4B, LATS2, LCOR, LDLR, LDLRAP1, LGALS8, LHFPL2, LIF, LIMK1, LIN54, LIN9, LITAF, LONRF1, LONRF3, LRCH1, LTV1, LZIC, MACF1, MANEA, MAP2K3, MAP2K4, MAP3K12, MAP3K14, MAP3K3, MAP3K5, MAP3K9, MAPK1, MAPRE3, MAX, MBD2, MBD6, MBNL1, MBNL3, MBTD1, MCL1, MCPH1, MDFIC, MDM2, MED17, MED19, MEF2A, MEGF8, METAP1, MEX3C, MID1IP1, MIDN, MINK1, MKNK2, MKRN2, MLEC, MMGT1, MOB1A, MOB1B, MOB3C, MOSPD2, MPRIP, MREG, MRPL17, MRPL51, MRTFB, MSL2, MYLIP, MYO10, MYO19, MYO5A, NABP1, NACC2, NAP1L1, NCK2, NCKAP1, NCOA2, NCOA3, NCOR1, NDUFS2, NETO2, NFAT5, NFE2L2, NFIB, NIN, NKIRAS1, NKTR, NLN, NOL12, NPAT, NPEPPS, NPLOC4, NPTN, NR1D2, NR2C2, NR3C1, NSD2, NUFIP2, NUP58, NUP88, NUSAP1, ORMDL3, OSGIN2, OTUD1, PACS1, PAFAH1B1, PANK2, PANK3, PAQR3, PATL1, PATZ1, PAX2, PBX3, PBXIP1, PCGF3, PCM1, PCMTD1, PDCD1LG2, PDS5A, PEDS1, PEX5L, PFKP, PHC3, PHF1, PHF13, PHF19, PHIP, PHKB, PHLDA3, PHLPP2, PHTF2, PIEZO1, PIGS, PIK3CA, PIK3CB, PIKFYVE, PIP5K1C, PITPNA, PITPNM2, PKD2, PKIA, PLAG1, PLEKHA1, PLEKHO2, PNISR, POGZ, POLH, POLR3G, POU2F1, POU3F1, PPARA, PPCS, PPFIBP2, PPM1A, PPP1R15B, PPP1R21, PPP1R37, PPP1R7, PPP2R5E, PPP6C, PPTC7, PRDM2, PRELID3B, PREX1, PRKACB, PRKAG2, PRKCI, PRUNE1, PSAP, PSMD1, PTAR1, PTEN, PTGER4, PTPN4, PUS10, PUS7, PXK, QSER1, RAB11FIP1, RAB11FIP2, RAB12, RAB14, RAB18, RAB21, RAB22A, RAB5B, RAB5C, RAB8B, RABGAP1, RAD54B, RANBP6, RAP2A, RAPGEF2, RAPGEF6, RB1, RBBP8, RBM12B, RBSN, RC3H1, RCOR1, REEP3, REL, REST, REV1, REV3L, RFTN1, RGL1, RGMB, RHEBL1, RHOB, RHOC, RHPN2, RICTOR, RNF103, RNF11, RNF111, RNF139, RNF141, RNF19A, RNF38, RNF41, RNF44, RNH1, RORA, RREB1, RRM2, RSBN1, RTF1, RUFY2, RUNX2, RUNX3, S1PR1, SACK1D, SAMD12, SAP30, SAR1A, SAR1B, SASH1, SAV1, SBNO1, SCAF8, SEC23B, SEMA4B, SEMA4C, SEMA7A, SERINC1, SERINC3, SERP1, SERTAD2, SERTAD3, SESN2, SETD2, SFMBT1, SGMS1, SGPP1, SGTB, SH3PXD2A, SH3TC1, SHANK2, SHOC2, SIK1, SIN3B, SIVA1, SKIL, SLAIN1, SLAIN2, SLC12A7, SLC25A32, SLC25A36, SLC30A1, SLC30A7, SLC35B4, SLC35E1, SLC35E3, SLC38A9, SLC39A8, SLC39A9, SLC71A1, SLC9A1, SLF1, SLMAP, SLX4, SMAD4, SMAD5, SMARCA2, SMARCC2, SMC4, SMG1, SMURF1, SMYD5, SNX13, SOCS1, SOCS3, SOCS6, SORL1, SOS1, SOX4, SPART, SPOPL, SPRYD3, SPRYD4, SRPK1, SRPRA, SRR, SRRM2, STAM, STAM2, STARD13, STAT3, STIM1, STK11IP, STK35, STK38, STK4, STN1, STRN3, STT3B, STX17, STXBP5, STYX, SYNCRIP, SYNJ1, TAGAP, TAOK3, TAX1BP1, TBC1D20, TBL1XR1, TCF4, TEC, TENT2, TET3, TGFBR2, TGFBRAP1, TGIF1, TIMP1, TM2D1, TM9SF3, TMBIM6, TMCC1, TMED8, TMEM127, TMEM168, TMEM184C, TMEM209, TMEM25, TMEM64, TNF, TNFAIP3, TNFRSF21, TNIK, TNKS2, TNPO1, TNRC6A, TNRC6B, TOB1, TOGARAM1, TPCN1, TPR, TRAF3, TRAM2, TRIM23, TRIM33, TRIO, TRIP10, TRMT10C, TRMT5, TRPM3, TSG101, TTC9, TUG1, U2AF2, UBASH3B, UBC, UBE2A, UBE2E3, UBE2W, UBE2Z, UBE3C, UBN2, UBQLN1, UBR1, UBR4, UGP2, UHMK1, ULK1, USP13, USP28, USP3, USP31, USP33, USP37, USP8, USP9X, USP9Y, VANGL1, VAPA, VASH2, VEZF1, VGLL4, VLDLR, VPS37A, WAC, WASL, WDR26, WDR44, WIPF2, WNK1, WTAP, WWP2, XIAP, XPNPEP3, XRN1, XRRA1, YY1, ZBTB34, ZBTB38, ZBTB4, ZBTB43, ZBTB7A, ZC3H12C, ZCCHC3, ZDHHC18, ZDHHC5, ZFAND5, ZFC3H1, ZFP36L1, ZFYVE21, ZFYVE26, ZFYVE9, ZMAT3, ZMYM2, ZMYND11, ZNFX1, ZNRF2, ZRANB1
Column: pgen.1006623.s024.xlsx-Table_S4-Unnamed_3; pgen.1006623.s024.xlsx-Table_S4-Unnamed_6; pgen.1006623.s024.xlsx-Table_S4-Unnamed_9
Caption: Fig 1B and 1C and **S2**  Microarray analysis of miR-17~92 target gene mRNA levels in TKO, WT, and TG B cells.(XLSX)  Click here for additional data file

Genes (767): AAK1, ABCB7, ABCC4, ABL2, ACADSB, ACAP2, ACBD5, ACSL1, ACSL4, ADAM9, ADAT2, ADIPOR1, ADNP, AGFG1, AGGF1, AGO1, AGO2, AHCYL1, AHNAK, AKAP13, ALG13, ANKFY1, ANKIB1, ANKRD13C, ANKRD52, ANP32E, AP1G1, AP1S3, AP2M1, AP3B1, APBB2, APP, APPL1, ARHGAP1, ARHGAP35, ARID4B, ARL5B, ARMC1, ARPP19, ARRDC3, ASF1A, ASH1L, ATE1, ATF2, ATG16L1, ATG2B, ATG4A, ATL3, ATM, ATP10D, ATP1B1, ATP2B1, ATP2C1, ATP5F1B, ATP6V1B2, ATPAF1, ATRX, ATXN1, ATXN1L, ATXN7L1, BABAM2, BACH1, BAZ2A, BBX, BCAT1, BCL11A, BCL2L11, BICD2, BIRC2, BIRC6, BLCAP, BLTP3A, BMP2, BNIP2, BOD1L1, BPNT2, BPTF, BRWD1, BRWD3, BTAF1, BTF3L4, BTG1, BTG2, BTG3, BUB1B, BZW1, C2CD2, C2CD3, CAMSAP1, CAMTA1, CAPRIN2, CASP4, CASZ1, CCDC47, CCDC6, CCM2, CCNA2, CCND2, CCNG2, CCNJ, CCNL1, CCNT2, CD109, CD164, CD226, CD274, CD69, CDC123, CDC73, CDCA4, CDCA7, CEP112, CEP120, CEP350, CEP57, CEP76, CEP97, CFL2, CHD9, CHIC1, CIC, CLEC16A, CLIP1, CLIP4, CLK4, CLOCK, CLTC, CNEP1R1, CNNM3, CNOT1, CNOT4, CNOT6, COG3, COPG1, COPS2, CPEB3, CPEB4, CREB1, CREBL2, CRIM1, CROT, CRTC2, CRY1, CRY2, CSF2RB, CSNK1D, CSNK1G1, CSRNP3, CSTF2T, CTNNB1, CUL2, CUX1, CXXC5, CYLD, CYP2U1, CYRIB, CYTH1, DAAM1, DAZAP2, DCUN1D1, DCUN1D3, DDI2, DDIT4, DDX17, DDX5, DENND4B, DICER1, DIS3L, DLG1, DLG5, DMXL1, DNAJA2, DNAJB9, DOCK10, DOCK2, DOCK9, DPY30, DPYSL2, DR1, DST, DSTYK, DTX2, DUSP10, DUSP2, DUSP7, E2F3, E2F8, EDEM1, EDEM3, EFR3A, EGLN3, EGR2, EHBP1, EI24, EIF4G2, EIF4G3, ELK4, ELMOD2, ELOA, ELOVL5, ENC1, ENPP5, EP300, EPC1, EPHA4, EPRS1, ERGIC2, ESRRA, ETFA, EVI5L, EXOC5, EZH1, FAM114A2, FAM117A, FAM120A, FAM168A, FARP2, FBXL3, FBXL4, FBXL5, FBXO21, FBXO28, FBXO30, FBXO48, FBXO8, FBXW7, FCHO2, FEM1C, FHIP2B, FHL3, FILIP1L, FJX1, FMNL3, FNBP1, FNDC3A, FNDC3B, FNIP1, FOXJ2, FOXJ3, FOXN2, FOXN3, FRK, FRS2, FRYL, FUBP1, FXR1, FYN, FZD3, FZD6, G3BP2, GAB1, GALT, GAN, GATAD2B, GDAP2, GHITM, GIGYF1, GIT2, GLTP, GMFB, GMPR, GOLGA1, GOLGA3, GOLGB1, GPBP1L1, GPR137B, GRAMD2B, GRHL1, GRSF1, GTF2A1, GUF1, H3-3B, HBP1, HBS1L, HDAC3, HDLBP, HECTD1, HECW2, HEG1, HERC1, HERPUD1, HIF1A, HINT3, HIPK3, HIVEP1, HIVEP3, HMGCL, HMOX2, HNF1B, HNRNPC, HNRNPF, HNRNPUL1, HS3ST4, HTT, HYCC2, IDS, IFI44, IFNAR2, IGF2BP1, IGFBP3, IKZF2, IKZF4, IL16, IMMP1L, INHBA, INO80D, INSIG1, IP6K1, IQGAP2, IREB2, IRF1, IRF2, IRF4, IRF9, ITGB8, ITPR1, ITPRID2, ITPRIPL2, ITSN2, IVNS1ABP, JAK1, JARID2, KBTBD8, KCMF1, KCTD4, KDM2A, KDM5B, KDM6B, KIF5B, KLF10, KLF12, KLF2, KLF3, KLHL11, KLHL15, KLHL2, KLHL20, KLHL28, KLHL29, KLHL9, KMT5B, KPNA2, KPNA6, KRIT1, LAMP1, LAPTM4A, LARP4B, LATS2, LCOR, LDLR, LDLRAP1, LGALS8, LHFPL2, LIF, LIMK1, LIN54, LIN9, LITAF, LONRF1, LONRF3, LRCH1, LTV1, LZIC, MACF1, MANEA, MAP2K3, MAP2K4, MAP3K12, MAP3K14, MAP3K3, MAP3K5, MAP3K9, MAPK1, MAPRE3, MAX, MBD2, MBD6, MBNL1, MBNL3, MBTD1, MCL1, MCPH1, MDFIC, MDM2, MED17, MED19, MEF2A, MEGF8, METAP1, MEX3C, MID1IP1, MIDN, MINK1, MKNK2, MKRN2, MLEC, MMGT1, MOSPD2, MPRIP, MREG, MRPL17, MRPL51, MRTFB, MSL2, MYLIP, MYO10, MYO19, MYO5A, NABP1, NACC2, NAP1L1, NCK2, NCKAP1, NCOA2, NCOA3, NCOR1, NDUFS2, NETO2, NFAT5, NFE2L2, NFIB, NIN, NKIRAS1, NKTR, NLN, NOL12, NPAT, NPEPPS, NPLOC4, NPTN, NR1D2, NR2C2, NR3C1, NSD2, NUFIP2, NUP58, NUP88, NUSAP1, ORMDL3, OSGIN2, OTUD1, PACS1, PAFAH1B1, PANK2, PANK3, PAQR3, PATL1, PATZ1, PAX2, PBX3, PBXIP1, PCGF3, PCM1, PCMTD1, PDCD1LG2, PDS5A, PEDS1, PEX5L, PFKP, PHC3, PHF1, PHF13, PHF19, PHIP, PHKB, PHLDA3, PHLPP2, PHTF2, PIEZO1, PIGS, PIK3CA, PIK3CB, PIKFYVE, PIP5K1C, PITPNA, PITPNM2, PKD2, PKIA, PLAG1, PLEKHA1, PLEKHO2, PNISR, POGZ, POLH, POLR3G, POU2F1, POU3F1, PPARA, PPCS, PPFIBP2, PPM1A, PPP1R15B, PPP1R21, PPP1R7, PPP2R5E, PPP6C, PPTC7, PRDM2, PRELID3B, PREX1, PRKACB, PRKAG2, PRKCI, PRUNE1, PSAP, PSMD1, PTAR1, PTEN, PTGER4, PTPN4, PUS10, PUS7, PXK, QSER1, RAB11FIP1, RAB11FIP2, RAB12, RAB14, RAB18, RAB21, RAB22A, RAB5B, RAB5C, RAB8B, RABGAP1, RAD54B, RANBP6, RAP2A, RAPGEF2, RAPGEF6, RB1, RBBP8, RBSN, RC3H1, RCOR1, REEP3, REL, REST, REV1, REV3L, RFTN1, RGL1, RGMB, RHEBL1, RHOB, RHOC, RHPN2, RICTOR, RNF103, RNF11, RNF111, RNF139, RNF141, RNF19A, RNF38, RNF41, RNF44, RNH1, RORA, RREB1, RRM2, RSBN1, RTF1, RUFY2, RUNX2, RUNX3, S1PR1, SACK1D, SAMD12, SAP30, SAR1A, SAR1B, SASH1, SAV1, SBNO1, SEC23B, SEMA4B, SEMA4C, SEMA7A, SERINC1, SERINC3, SERP1, SERTAD2, SERTAD3, SESN2, SETD2, SFMBT1, SGMS1, SGPP1, SGTB, SH3PXD2A, SH3TC1, SHANK2, SHOC2, SIK1, SIN3B, SIVA1, SKIL, SLAIN1, SLAIN2, SLC12A7, SLC25A32, SLC25A36, SLC30A1, SLC30A7, SLC35B4, SLC35E1, SLC35E3, SLC38A9, SLC39A8, SLC39A9, SLC71A1, SLC9A1, SLF1, SLMAP, SMAD4, SMAD5, SMARCA2, SMARCC2, SMC4, SMG1, SMURF1, SMYD5, SNX13, SOCS1, SOCS3, SOCS6, SORL1, SOS1, SOX4, SPART, SPOPL, SPRYD3, SPRYD4, SRPK1, SRPRA, SRR, SRRM2, STAM, STAM2, STARD13, STAT3, STIM1, STK11IP, STK35, STK38, STK4, STN1, STRN3, STT3B, STX17, STXBP5, STYX, SYNCRIP, SYNJ1, TAGAP, TAOK3, TAX1BP1, TBC1D20, TBL1XR1, TCF4, TEC, TENT2, TET3, TGFBR2, TGFBRAP1, TGIF1, TIMP1, TM2D1, TM9SF3, TMBIM6, TMCC1, TMED8, TMEM127, TMEM168, TMEM184C, TMEM209, TMEM25, TMEM64, TNF, TNFAIP3, TNFRSF21, TNIK, TNKS2, TNPO1, TNRC6A, TNRC6B, TOB1, TOGARAM1, TPCN1, TPR, TRAF3, TRAM2, TRIM23, TRIM33, TRIO, TRIP10, TRMT10C, TRMT5, TRPM3, TSG101, TTC9, TUG1, U2AF2, UBASH3B, UBC, UBE2A, UBE2E3, UBE2W, UBE2Z, UBE3C, UBN2, UBQLN1, UBR1, UBR4, UGP2, UHMK1, ULK1, USP13, USP28, USP3, USP31, USP33, USP37, USP8, USP9X, VANGL1, VAPA, VASH2, VEZF1, VGLL4, VLDLR, VPS37A, WAC, WASL, WDR26, WDR44, WIPF2, WNK1, WTAP, WWP2, XIAP, XPNPEP3, XRN1, XRRA1, YY1, ZBTB34, ZBTB38, ZBTB4, ZBTB43, ZBTB7A, ZC3H12C, ZCCHC3, ZDHHC18, ZDHHC5, ZFAND5, ZFC3H1, ZFP36L1, ZFYVE21, ZFYVE26, ZFYVE9, ZMAT3, ZMYM2, ZMYND11, ZNFX1, ZNRF2, ZRANB1
Column: pgen.1006623.s024.xlsx-Table_S4-Unnamed_12
Caption: Fig 1B and 1C and **S2**  Microarray analysis of miR-17~92 target gene mRNA levels in TKO, WT, and TG B cells.(XLSX)  Click here for additional data file

Paper: PMC5348049 (part 1 of 2)
